Paper: PMC9271745 (part 7 of 11)
Source: Rummagene, which extracts columns of genes from supplementary tables. Genes are given as human symbols even where the study used another organism, and not in the table's order.

Column: Table_1.xlsx-PD-Unnamed_15
Caption: gene cluster containing the gene or process of interest can be extracted from the **Supplementary Data**  Click here for additional data file
Genes (662): ACP6, ACR, ACTL6B, ACTR8, ACVR1B, AFF1, AFF3, AFF4, AHDC1, AIRE, AJAP1, AKAP11, ANAPC1, ANAPC5, ANAPC7, ANKRD11, ANKRD28, ANKRD34A, ANP32B, APC, APC2, APEX1, ARC, ARID1A, ARID1B, ARID5B, ARNT, ASXL3, ATAD5, ATF2, ATF4, ATF6, ATF7IP, ATM, ATMIN, ATN1, ATR, AURKC, AXIN2, BANF1, BANP, BAP1, BCAM, BCL11A, BCL6, BCOR, BDP1, BMAL2, BPTF, BRD2, BRD4, BRD7, BRF1, BTAF1, BTG2, C11orf71, C1QTNF7, C22orf23, CABIN1, CAMTA1, CAPRIN2, CBFA2T2, CBFB, CBX1, CBX2, CBX5, CBX7, CCDC106, CCDC43, CCND1, CCND2, CCND3, CCNE2, CCNH, CCNJ, CCNK, CCNL2, CCNO, CCNY, CD36, CDC14B, CDC16, CDCA3, CDCA7L, CDH15, CDH19, CDH4, CDH6, CDK10, CDK18, CDK9, CDT1, CEBPB, CEBPD, CEBPG, CELSR1, CELSR2, CELSR3, CENPB, CENPI, CENPN, CENPT, CFC1, CHD1L, CHD2, CHD3, CHD4, CHD5, CHD6, CHD7, CHD9, CHTF18, CIZ1, CLEC2D, CLOCK, CORO2A, CRCP, CREB5, CRISPLD2, CRY2, CSNK2A1, CSNK2A2, CSNK2B, CTBP1, CTCF, CTDP1, CTDSP1, CTHRC1, CTNNB1, CTNNBIP1, CUEDC2, CUX1, CUX2, CXXC1, CXXC5, CXorf38, DAXX, DBF4B, DBP, DDX11, DIDO1, DKK2, DLX1, DLX2, DLX3, DNMT3A, DOT1L, DPY19L2, DRAP1, DVL3, DYRK1A, E2F4, E2F7, EAF1, EBF1, EGR1, EGR2, EGR3, EHMT2, ELL, ELL2, EME2, EMX1, EN2, EOMES, EP400, EPAS1, ERCC2, ERG, ESR1, ESRRB, ETS1, ETS2, EYA2, EYA3, EZH1, FABP7, FANCD2, FANCI, FANCM, FBRS, FBXO15, FBXW7, FEN1, FHIT, FHL2, FJX1, FOS, FOSB, FOSL2, FOXA1, FOXA2, FOXE1, FOXF1, FOXG1, FOXJ1, FOXJ3, FOXK2, FOXN2, FOXO4, FOXP4, FOXQ1, FRZB, FYRD1, FZD10, FZD6, GABPB2, GADD45B, GATA2, GATA3, GATAD1, GATAD2A, GEN1, GFI1B, GON4L, GPHRB, GSK3B, GTF2A1, GTF2H3, GTF2H5, GTF2I, GTF3C3, GTSE1, HDAC1, HDAC10, HDAC11, HDAC5, HDAC7, HDAC9, HES4, HEY2, HIC1, HIPK1, HIPK2, HLTF, HMBOX1, HMG20A, HMGB1, HMGB2, HMGB3, HMGN1, HMGN2, HMGN4, HNF1A, HNF1B, HOPX, HOXB3, HOXD1, HR, IER2, ING5, INSM1, INTS4, IRF2BP2, IRX4, IRX6, ISYNA1, JARID2, JDP2, JMJD1C, JUNB, KIAA0319L, KIAA0513, KLF10, KLF12, KLF13, KLF15, KLF5, KLF8, KMT2B, L3MBTL2, LGALS7, LGR5, LGR6, LHX1, LHX6, LIG1, LIG3, LMCD1, LMO2, LMO3, LMTK3, LRP6, MACROD2, MAD2L1BP, MAMSTR, MAX, MAZ, MBD1, MBD3, MBTD1, MCM7, MED1, MED10, MED14, MED22, MED26, MED29, MEF2A, MEF2B, MEF2D, MEIS1, MEIS2, MEIS3, MESP1, METTL6, MGA, MIER2, MITF, MLH1, MLLT1, MLLT10, MLLT11, MLLT6, MLX, MLXIP, MNT, MOAP1, MSH2, MSL1, MTA1, MTA3, MTBP, MUS81, MUTYH, MXD4, MYB, MYC, MYOG, MYT1L, NAB2, NACC2, NAPSA, NASP, NBN, NCAPD2, NCAPG, NCOA4, NCOR1, NDRG1, NEIL1, NEUROD2, NEUROD4, NFATC3, NFATC4, NFE2L1, NFIX, NHLRC3, NISCH, NKD2, NKX2-1, NKX2-2, NKX6-2, NLK, NOTCH1, NPAS2, NPAS4, NPAT, NR2C1, NR2C2, NR2F1, NR2F2, NR3C1, NR4A1, NR4A2, NR4A3, NSD1, NUDT1, OGG1, OGT, OLIG1, ONECUT2, OTX1, PARP10, PARP11, PARP3, PARP4, PATZ1, PAX3, PAX4, PAX5, PAX6, PAX7, PAX8, PBX1, PBX2, PCBP4, PCDH11X, PCGF1, PCGF3, PCGF5, PDS5A, PDS5B, PER2, PER3, PHC1, PHC2, PHF1, PHF14, PHF2, PHF20, PHF20L1, PHF21A, PHF23, PHF3, PHF8, PHIP, PHYHIPL, PIAS1, PIAS2, PIF1, PIK3IP1, PKMYT1, PKNOX1, PLEKHA8, PLK1, PML, PMS2, PNKP, POGZ, POLD3, POLD4, POLE, POLE3, POLI, POLR2G, POLR2L, POLR3E, POU2F1, POU3F1, POU3F2, POU5F1, PPARD, PPARGC1A, PPM1E, PRDM11, PRDM2, PRDM9, PRKDC, PRMT5, PRMT6, PRMT7, PROX1, PRR11, PRR16, PSIP1, PTF1A, PTMA, PURB, PWWP2B, PYGO2, QRSL1, RAD18, RAD51C, RAD9A, RAI1, RARA, RARG, RASSF1, RASSF2, RASSF4, RASSF5, RASSF7, RBBP4, RBP7, RBPJ, RCAN2, RCAN3, RCOR3, RERE, REST, RFC1, RFC3, RFC4, RFX1, RFX2, RFXANK, RIF1, RLF, ROR2, RPA3, RPS6KA2, RREB1, RSF1, RSPO2, RSPRY1, RTF1, RUNX2, RUVBL1, SAE1, SALL4, SAMD1, SAMD13, SAP18, SAP30L, SATB1, SATB2, SCGB3A1, SDK1, SENP5, SENP6, SENP7, SET, SETD2, SETD5, SETDB1, SETMAR, SFRP1, SFTPC, SH3BGRL2, SH3TC1, SHOX, SIN3A, SIN3B, SIRT2, SIRT7, SKI, SLC25A40, SLC45A1, SLC4A11, SMAD2, SMAD3, SMARCA2, SMARCA4, SMARCC1, SMARCC2, SMARCD1, SMARCD3, SMYD3, SNAI2, SNAPC4, SOX10, SOX12, SOX3, SOX4, SOX6, SOX7, SOX8, SPAG8, SPEN, SPIB, SPIN2B, SRA1, SRBD1, SRCAP, SRF, SSBP3, SSBP4, STK11, STK11IP, STK4, SUB1, SUMO2, SUPT16H, SUPT4H1, SUPT6H, SUZ12, TAF1, TAF10, TAF1C, TAF1L, TAF2, TAF3, TAF8, TAF9B, TAL1, TATDN3, TBL1X, TBL1XR1, TBP, TBX15, TBX3, TBX6, TCEA2, TCF15, TCF4, TCF7L1, TCF7L2, TCHP, TCOF1, TDG, TEAD3, TEF, TERF1, TERF2IP, TET1, TFAP2C, TFCP2, TGIF1, TLE2, TLE3, TLE6, TLK1, TLK2, TMEM79, TNFRSF21, TNRC18, TNRC6B, TNRC6C, TOP2B, TRIB3, TRIM33, TRIM59, TSPAN4, TTC17, TWIST1, TXNIP, TYMS, UBAP2L, UBTF, USF2, VGLL2, VGLL3, VGLL4, WBP2, WDR73, WIF1, WNT10A, WNT10B, WNT4, WWOX, WWTR1, XPC, XRCC6, ZBED1, ZBTB43, ZBTB7A, ZC3H7A, ZC3H7B, ZDHHC21, ZDHHC7, ZEB2, ZFHX4, ZFP90, ZFPM2, ZFX, ZMIZ2, ZMYM3, ZMYND8, ZNF10, ZNF268, ZNF276, ZNF280D, ZNF281, ZNF318, ZNF341, ZNF395, ZNF410, ZNF451, ZNF488, ZNF506, ZNF507, ZNF529, ZNF610, ZNF704, ZNF709, ZNF764, ZNF778, ZNF829, ZNF93, ZRANB3, ZSCAN2

Column: Table_1.xlsx-PD-Unnamed_16
Caption: gene cluster containing the gene or process of interest can be extracted from the **Supplementary Data**  Click here for additional data file
Genes (309): ACTR1A, AGBL5, AGTPBP1, AHI1, AHSA1, ALMS1, ANKMY2, ANKRD26, ANKS6, ARL3, ARL8A, ARMC10, ARMCX3, ATCAY, ATP10A, ATP10B, ATP11A, B9D1, BBS1, BBS4, BBS5, BLTP1, C11orf87, C18orf54, C2CD3, C2orf80, CABYR, CAPZA1, CASZ1, CC2D1A, CC2D1B, CCDC112, CCDC117, CCDC146, CCDC50, CCDC81, CCDC88A, CCT6B, CDC50B, CDK5RAP2, CDRT4, CEP15, CEP164, CEP170, CEP192, CEP250, CEP290, CEP97, CFAP184, CFAP263, CHMP1A, CHMP2B, CHMP4A, CHMP4B, CHMP6, CHMP7, CHORDC1, CKAP5, CLASP2, CLIP2, CLIP4, CLMB, CNTROB, CPAP, CROCC, CYB561D2, CYB5R2, DAP, DCTN1, DCTN2, DCTN5, DEAF1, DHRS7B, DISC1, DNAH17, DNAH2, DNAH3, DNAH7, DNAH9, DNAI1, DNAJA4, DNAJB1, DNAJB4, DNAJB6, DNAJC10, DNAJC18, DNAJC21, DNAJC22, DNAJC4, DNAJC8, DNHD1, DRC4, DUSP26, DYNC1I1, DYNC1I2, DYNC1LI2, DYNC2LI1, DYNLT3, EFHC2, EID1, FAM50A, FAM53B, FANK1, FCAMR, FEZ1, FEZ2, FIGN, FKBP4, FKBP5, FKBP9, FOXRED2, FUZ, GAS2L2, GPR161, GRN, HAP1, HBB, HDAC6, HGS, HOOK2, HOOK3, HSF1, HSP90AA1, HSP90AB1, HSPA14, HSPA1A, HSPA1B, HSPA1L, HSPA6, HSPA8, HSPB9, HTT, HYDIN, IFT46, IFT52, IFT54, IFT70A, IFT80, INTU, KATNB1, KIF13B, KIF19, KIF1B, KIF21A, KIF21B, KIF26B, KIF27, KIF3A, KIF3B, KIF5B, KIF5C, KIF6, KIF9, KIFAP3, KIFC2, KLC1, KLC2, KLC3, KLC4, KLHL14, KLHL18, LBH, LRRC23, LRRCC1, LYPD1, LZTFL1, LZTS2, MACF1, MAGED4, MAGED4B, MANSC1, MAP4, MAP7, MAP7D2, MAP9, MAPK8IP1, MAPK8IP3, MAPKBP1, MAPRE2, MAPT, MARCKSL1, MARK4, MKRN3, MKS1, MLF2, MNS1, MYO19, NAT14, NCKAP5, NDE1, NDN, NEFM, NEK1, NIN, NIPA1, NKTR, NPHP3, NUDCD3, ODF2, OFD1, OLFML2B, PAFAH1B1, PCM1, PCNT, PDAP1, PDCD6IP, PDCL3, PFDN1, PGR, PLEKHH3, PLEKHM3, POC5, PODNL1, PRPH, PRUNE2, PTGES3, PTPN23, RAB18, RASD2, RASL12, RAX2, RHPN1, RIIAD1, RNASE1, RNASET2, RNPEP, ROPN1L, S100A1, S100B, SCLT1, SCOC, SDCCAG8, SFI1, SGTA, SGTB, SH2D6, SIRAL2, SLC38A10, SNTN, SNX13, SPAG1, SPAG9, SPATA7, ST13, ST7L, STIP1, STMN1, STMN3, STMN4, STOML1, TACC1, TACC2, TBCC, TBCD, TBCE, TBCEL, TCP1, TCP11L1, TCP11L2, TCTN1, TEKT3, TMEM17, TMEM231, TMEM80, TOGARAM2, TPPP3, TRAK1, TRAK2, TSLIG3C, TTBK2, TTC1, TTC12, TTC21B, TTC29, TTC31, TTC32, TTC9, TTC9C, TTL, TTLL7, TUBA1A, TUBA1C, TUBA4A, TUBB, TUBB2A, TUBB2B, TUBB3, TUBB6, TUBGCP3, TUBGCP4, TUBGCP5, TULP3, UBAP1, UEVLD, UNC119, UNC45A, VASH1, VASH2, VPS37D, VPS4A, VPS4B, WDR35, XPNPEP3, ZMYND10, ZMYND12, ZNF365, ZNF418, ZNF783, ZW10

Column: Table_1.xlsx-PD-Unnamed_17
Caption: gene cluster containing the gene or process of interest can be extracted from the **Supplementary Data**  Click here for additional data file
Genes (353): ADD1, ADD2, ADRM1, ALPK1, AMFR, ANKRA2, ANKRD13A, ANKRD13D, ANKRD24, ANKRD29, ANKRD37, ANKRD9, ANKS1A, ANKZF1, AQP1, AQP2, ARIH2, ARMC8, ARRDC1, ARRDC2, ARRDC3, ARRDC4, ASB1, ASB13, ASB16, ASB6, AUP1, BFAR, BTBD1, BTRC, C4orf33, CA14, CA4, CAND1, CCDC8, CCDC92, CCDC93, CDC25A, CDK5RAP3, CFTR, CLCN5, CLIP3, COLEC12, COMMD4, COMMD5, COPS2, COPS3, CSNK1A1, CTRL, CTSO, CUL4A, CUL5, DAB2IP, DCUN1D1, DCUN1D4, DDA1, DERL3, DIP2A, DPCD, DTX3, EBF3, EDEM2, EPM2A, EPM2AIP1, ERLIN2, EVI2A, EVI2B, FAM86B1, FBXL12, FBXL15, FBXL22, FBXL7, FBXO16, FBXO17, FBXO3, FBXO31, FBXO34, FBXO36, FBXO38, FBXO41, FBXO44, FBXO7, FBXO9, FBXW2, FBXW4, FGGY, FLYWCH1, FUNDC2, FZR1, GK5, GPR37, GYG2, HAPSTR1, HECW1, HECW2, HERC2, HHIPL1, HIC2, HIF3A, HUWE1, IER3, IKBKB, IRAK4, JOSD1, KATNAL1, KAZALD1, KBTBD4, KCMF1, KCNJ1, KCTD17, KLHDC1, KLHL12, KLHL20, KLHL21, KLHL22, KLHL24, KLHL3, KLHL35, KLHL7, LRP2BP, LRRC41, MAGED1, MAP4K5, MBD6, MCTP1, MDM4, MEI1, MKRN1, MPND, MTPN, MYCBP2, MYSM1, N4BP1, NDFIP1, NEDD4L, NEDD8, NF1, NFKBIA, NFKBIB, NLRP12, NOTCH4, NPLOC4, NRIP3, NSFL1C, NUAK1, NUB1, OAZ2, OAZ3, OBSL1, ODC1, OSTF1, OTUB1, OTUB2, OTUD3, OTUD5, OTUD7B, PAAF1, PCIF1, PDCD6, PELI2, PELI3, PHTF2, PJA2, PLAA, PLEKHB2, PRSS33, PSMB1, PSMB2, PSMB4, PSMB5, PSMC1, PSMD1, PSMD2, PSMD4, PSMD5, PSMD7, PSMD8, PSMD9, PSME4, PSMF1, RASAL2, RBCK1, RELA, RELL2, RELT, RFFL, RHBG, RMND5B, RNF10, RNF123, RNF125, RNF128, RNF130, RNF14, RNF141, RNF144A, RNF145, RNF150, RNF157, RNF166, RNF167, RNF170, RNF175, RNF185, RNF208, RNF215, RNF217, RNF34, RNF41, RNF5, SACK1H, SCNN1D, SCNN1G, SECISBP2L, SELENOS, SERPINB9, SGK2, SH2D5, SH3RF1, SHARPIN, SKP1, SLC12A1, SLC12A2, SLC12A3, SLC12A6, SLC12A7, SLC14A1, SLC22A23, SLC26A1, SLC26A6, SLC4A1, SLC4A3, SLC4A4, SLC4A5, SLC4A8, SLC67A1, SLC9A8, SLFN5, SMURF1, SPATA2, SPOCD1, SPRED1, SPRED2, SPSB1, SSNA1, STAMBP, STK39, SUFU, SYVN1, TCF25, THNSL2, TM2D1, TMEM44, TNFRSF11A, TNFSF14, TNIP1, TNIP2, TNKS, TRAF1, TRAF2, TRAF3, TRIB2, TRIM11, TRIM23, TRIM25, TRIM27, TRIM32, TRIM34, TRIM37, TRIM4, TRIM44, TRIM62, TRIM9, TRIP12, TSC22D3, UBA1, UBA52, UBA6, UBA7, UBB, UBC, UBE2A, UBE2D1, UBE2D2, UBE2E1, UBE2E3, UBE2G1, UBE2H, UBE2N, UBE2O, UBE2S, UBE2V1, UBE2W, UBE2Z, UBE3C, UBFD1, UBOX5, UBQLN1, UBR1, UBR2, UBR4, UBTD1, UBXN1, UBXN8, UCHL1, UCHL5, UFM1, UNKL, URM1, USP12, USP13, USP15, USP20, USP21, USP22, USP25, USP32, USP34, USP36, USP4, USP40, USP47, USP48, USP54, USP6, USP7, USP9X, VCP, WDTC1, WNK1, WNK2, WSB1, WSB2, WWP2, ZBP1, ZBTB24, ZBTB47, ZC3H12A, ZDHHC18, ZER1, ZFAND1, ZFAND5, ZKSCAN2, ZNF160, ZNF211, ZNF333, ZNF44, ZNF501, ZNF629, ZNF747, ZNRF1, ZSWIM8, ZYG11B

Column: Table_1.xlsx-PD-Unnamed_18
Caption: gene cluster containing the gene or process of interest can be extracted from the **Supplementary Data**  Click here for additional data file
Genes (259): AARSD1, ABCE1, ABCF3, ABTB1, ADA, ADAD2, ADAT1, ADAT2, AIMP2, ALKBH8, ANKRD36B, ANKRD53, ARL6IP4, ASMTL, BMS1, BTBD10, BTF3, C9orf85, CCDC137, CDKAL1, CHLSN, CRYBG3, CSNK1D, DDX10, DDX18, DDX19A, DDX24, DDX27, DDX50, DDX56, DHX30, DHX40, DHX57, DOCK4, DPH2, DUS4L, DUSP12, EBNA1BP2, EEF1B2, EEF1D, EEF1G, EEF2, EIF1, EIF1AD, EIF1AX, EIF2AK1, EIF2B1, EIF2S3, EIF3C, EIF3D, EIF3K, EIF4A1, EIF5, EIF5A, ELAC2, ELP2, EMG1, ESF1, FARSB, FAU, FKBP3, FRAS1, FTH1, FTSJ1, GAMT, GNL1, GNL3, GNL3L, GPATCH2, GPR149, GPRC5A, GRAMD4, GTPBP4, GTPBP6, GUF1, HARS2, HBA2, HBS1L, HEATR3, HEMK1, HSPBP1, IBTK, IMP4, ITM2A, KCNA6, KIN, KLHDC4, KRTAP2-4, KRTAP3-1, KRTCAP3, LARS2, LRRC47, LSG1, MAK16, MAP7D1, MAPDA, MCTS1, METTL1, MRPL10, MRPL13, MRPL15, MRPL19, MRPL2, MRPL20, MRPL3, MRPL30, MRPL33, MRPL37, MRPL38, MRPL43, MRPL46, MRPL48, MRPL49, MRPL55, MRPS10, MRPS11, MRPS12, MRPS16, MRPS18A, MRPS18C, MRPS21, MRPS25, MRPS27, MRPS28, MRPS30, MRPS33, MRPS5, MRTO4, NACA, NACAD, NAF1, NCLN, NGDN, NIT1, NOC2L, NOC3L, NOL6, NOL8, NOL9, NOLC1, NPM1, NSUN3, NUCKS1, OLA1, PA2G4, PEBP1, PES1, PFDN5, PHACTR4, PLCXD1, PLEKHA6, POLR1D, POLR3A, POLR3D, PPAN, PRR4, PRRG1, PTCD3, PWP1, RARS2, RBM28, RERGL, RPL10, RPL10A, RPL11, RPL12, RPL13, RPL13A, RPL14, RPL15, RPL18A, RPL21, RPL22, RPL23, RPL23A, RPL24, RPL26L1, RPL27A, RPL29, RPL3, RPL34, RPL35, RPL36A, RPL37, RPL37A, RPL39, RPL4, RPL6, RPS10, RPS13, RPS14, RPS15, RPS15A, RPS17, RPS19, RPS2, RPS20, RPS25, RPS3, RPS5, RPS7, RPS9, RPSA, RPUSD4, RSL1D1, RTKN2, RTTN, SARS2, SBDS, SDAD1, SEC61B, SEPSECS, SERBP1, SFXN5, SHISA4, SIRPD, SKIC8, SLC25A33, SLC5A4, SLC6A8, SOBP, SPRN, SRP54, SRP72, STK31, SURF6, TARBP1, TBC1D12, TDRD10, TDRD12, TDRKH, THADA, TMCC2, TP53TG3, TRMT112, TRMT2A, TRMT5, TRMT6, TSFM, TSPAN8, TSPYL6, TSR1, TSR2, TYW1, UBL4A, UTP14A, UTP3, VARS2, VCF2, WDR31, WDR55, WDR74, WWC3, YPEL2, ZBED3, ZC3H15, ZC3HAV1L, ZNF177, ZNF593

Column: Table_1.xlsx-PD-Unnamed_19
Caption: gene cluster containing the gene or process of interest can be extracted from the **Supplementary Data**  Click here for additional data file
Genes (817): A2M, ABCA9, ABCC6, ABCC9, ABI2, ABL1, ABLIM3, ABR, ACTA2, ACTB, ACTC1, ACTG1, ACTN2, ACTN4, ACTR2, ACTR3B, ACVRL1, ADAM17, ADAM19, ADAMTS13, ADAMTS14, ADAMTS18, ADAMTS2, ADAMTS4, ADAMTS7, ADAMTSL1, ADAMTSL4, ADAMTSL5, AFAP1L2, AGER, AGGF1, AGK, AGRN, AGTR1, AHNAK, AHNAK2, AHSG, AIF1L, AKAP13, AKT2, AKT3, ALB, ALCAM, ALPL, AMBP, AMOTL1, AMOTL2, AMY1C, ANGPT2, ANGPTL2, ANKRD2, ANPEP, ANTXR1, ANXA2, APOA4, APOM, ARHGAP1, ARHGAP17, ARHGAP19, ARHGAP24, ARHGAP27, ARHGAP32, ARHGAP44, ARHGDIA, ARHGEF1, ARHGEF10, ARHGEF10L, ARHGEF11, ARHGEF15, ARHGEF16, ARHGEF17, ARHGEF19, ARHGEF26, ARHGEF28, ARHGEF37, ARHGEF4, ARHGEF7, ARPC3, ARPC4, ATP2A2, B2M, B3GAT1, BAIAP2, BAMBI, BBC3, BCAN, BCHE, BCL2L1, BCL2L11, BCL2L2, BCR, BDNF, BFSP1, BGLAP, BGN, BLMH, BMP1, BMPER, BOK, BRAF, BTNL9, C1QA, C1QTNF2, C2, C3orf18, CAP2, CAPN1, CAPN13, CAPN3, CARD9, CASP10, CASP9, CAST, CAV1, CAV3, CBLB, CCDC102B, CCDC138, CCDC80, CCDC89, CCL17, CCL4, CD163, CD177, CD200R1, CD22, CD244, CD248, CD34, CD38, CD3E, CD4, CD47, CD6, CD80, CD8B, CD93, CDC42, CDC42BPA, CDC42EP1, CDC42SE1, CDC42SE2, CDCP1, CDH5, CEACAM1, CFL1, CFL2, CHPF2, CHRD, CHRNA1, CHST14, CLCN6, CLDN15, CLDN3, CLDN7, CLDN9, CLEC14A, CLEC3B, CLEC4M, CMKLR1, CMYA5, CNN2, COBL, COL12A1, COL13A1, COL14A1, COL16A1, COL17A1, COL18A1, COL19A1, COL20A1, COL4A1, COL4A3, COL4A5, COL5A1, COL5A2, COL5A3, COL6A1, COL9A1, COL9A2, COL9A3, COLGALT1, COMP, COTL1, CPA4, CR1, CRABP1, CRADD, CRELD1, CRLF1, CRTAM, CRYBB2, CRYGD, CRYGS, CSF1, CSGALNACT2, CSH1, CSNK1G1, CSNK1G2, CSRP2, CTNNA3, CTNND1, CTTN, CX3CL1, CXCL12, CXCL2, CXCL5, CXCR5, CYB561, CYFIP2, DAAM2, DAPP1, DDIT4, DDR1, DFFA, DFFB, DHRS2, DLK1, DMD, DMPK, DOCK10, DOCK2, DOCK3, DOCK5, DOCK6, DOK3, DPT, DPY19L1, DRP2, DSEL, DSTN, DTNA, DTNB, DUOX1, DUSP10, DUSP2, DUSP22, DUSP3, DUSP4, DUSP6, DUSP8, DYSF, DZIP3, EBI3, ECD, EFNA1, EFNB3, EHBP1, ELMO1, ELN, EMCN, EMID1, EMILIN3, EML3, EMP1, ENDOD1, ENG, EPB41L4B, EPHA10, EPHA3, EPOR, EPS8L1, ERBB2, ERBB3, ERBB4, ERVV-1, ETV5, ETV6, EVL, F13A1, F2, F7, F8, FAM124A, FAM131A, FAM131B, FAM133B, FAM149A, FAM20B, FARP1, FASLG, FBLIM1, FBN1, FCGBP, FCGRT, FCN1, FCN2, FCRL3, FCRL5, FERMT1, FGD1, FGF1, FGF17, FGF19, FGF7, FGFBP3, FGFR1, FGFR2, FHL1, FHOD1, FIBP, FKBP10, FLNA, FLNB, FLNC, FLT3, FLT4, FMNL3, FN1, FOLH1, FRMD5, FRS3, FSCN1, FSD1, FYN, GAB1, GAB2, GAS1, GDF6, GDNF, GFRA1, GFRA2, GFRA3, GIMAP1, GIMAP8, GIPC1, GIT2, GJA3, GJA4, GJC1, GJC2, GJD3, GLCE, GPC1, GPC2, GPRC5B, GRAP, GRB10, GRB2, GREM1, GSN, GSTCD, GTF2IRD2, HBEGF, HCN1, HCN3, HCN4, HDGF, HEPACAM, HHIP, HPN, HPSE2, HRAS, HS3ST2, HS3ST5, HS6ST2, HS6ST3, HSPB3, HYAL1, ICOSLG, IFITM5, IGF1, IGF1R, IGF2, IGFBP2, IGFBP3, IGFBP4, IGLL1, IL10RA, IL12RB1, IL13RA1, IL15RA, IL18BP, IL1R1, IL1RAP, IL27, IL32, IL4R, INF2, INSM2, INSR, IQGAP1, IRS2, ITGA10, ITGA2, ITGA2B, ITGA5, ITGA7, ITGAX, ITGB4, ITGB7, ITK, JAK3, JAKMIP1, JAKMIP3, JAM3, JPH2, KALRN, KANK2, KANK3, KANK4, KDR, KIDINS220, KIRREL2, KLK2, KLK3, KRT13, KRT8, KRTAP1-3, KSR1, KY, L1CAM, LAMA1, LAMA3, LANCL2, LAT, LAYN, LDB3, LGALS1, LGALS3BP, LGALS8, LIFR, LIMD2, LIME1, LIMS2, LMNA, LMOD1, LNPEP, LOXL2, LOXL3, LPO, LPXN, LRCH3, LRCH4, LRP10, LRP11, LRP2, LRP8, LRRC8B, LRRFIP1, LRRFIP2, LTBP2, LTBP4, LTF, LYNX1, MADCAM1, MAGEC3, MAGI1, MAP2K2, MAP2K5, MAP2K7, MAP3K3, MAP4K4, MAP6D1, MAPK12, MAPK13, MAPK14, MAPK15, MAPK8, MAPK8IP2, MAPKAPK2, MAPKAPK5, MARK1, MARK2, MARVELD2, MASP1, MASP2, MATN1, MATN2, MATN3, MBNL3, MCAM, MCCD1, MCF2L, MDK, MEPE, MET, MFGE8, MGP, MICAL2, MICALL2, MICB, MLF1, MME, MMP12, MMP14, MMP19, MMP23B, MMRN2, MPL, MPO, MPRIP, MPZL1, MRO, MSN, MST1, MT1E, MT1G, MT2A, MUSK, MXRA5, MYH10, MYH11, MYH14, MYH3, MYH6, MYH7B, MYH9, MYL12B, MYL3, MYL4, MYL5, MYL6, MYLK, MYLK2, MYO1C, MYO1E, MYO1F, MYO6, MYO9B, MYOM1, MYOZ3, MZB1, NBL1, NBPF3, NCAM1, NCAN, NCF1, NCR3LG1, NDST1, NET1, NF2, NID2, NNAT, NOL3, NOS3, NOSTRIN, NOX4, NPHS1, NRAS, NRG1, NRP1, NRP2, NTN1, NTRK2, NTRK3, OBSCN, OGFOD3, OLFML3, OSCAR, P4HA1, P4HA3, PADI4, PAK2, PAK3, PAK6, PANX2, PAPPA, PARVB, PARVG, PCOLCE, PCSK7, PDGFA, PDGFRA, PDGFRB, PDLIM1, PDLIM2, PDLIM5, PDLIM7, PEA15, PECAM1, PEG3, PFN1, PFN2, PGF, PIK3R1, PIK3R2, PIK3R5, PILRB, PITPNA, PKN2, PKN3, PKP2, PLAT, PLCG1, PLEKHG3, PLEKHG4B, PLEKHH1, PLGLB1, PLOD1, PLS3, PLVAP, PLXDC1, PLXNA1, PLXNB3, PLXND1, PNMA3, PNOC, POFUT2, POPDC1, POPDC2, PPFIBP1, PPFIBP2, PPIA, PPP1R12B, PPP1R14A, PRG2, PRICKLE4, PRIMA1, PRKCA, PRKCQ, PRKCZ, PRL, PROM1, PRR13, PSCA, PSG5, PSPN, PTGS2, PTK2, PTPN1, PTPN11, PTPN14, PTPN4, PTPN7, PTPRE, PTPRF, PTPRG, PTPRJ, PTPRS, PVR, PXDN, PXN, PYROXD1, PZP, RAB4B, RAC2, RAP1GAP, RASA2, RASA3, RASA4, RASAL1, RASGRP1, REEP3, RELN, RERG, RET, RGL3, RGMA, RHBDF1, RHOF, RHOU, RHOV, RNF214, ROBO1, ROBO2, ROBO3, ROBO4, ROCK2, RPS6KB1, RRAS, RSU1, RTKN, S100A13, SAMD4B, SCRN1, SCRN2, SCRN3, SDC1, SDCBP, SDK2, SEMA3B, SEMA3C, SEMA3D, SEMA3F, SEMA3G, SEMA4C, SEMA4D, SEMA5A, SEMA6A, SEMA6D, SERPINA3, SERPINF1, SERPINF2, SERPINH1, SFTPD, SH2B2, SH2B3, SH3BP1, SH3PXD2A, SH3PXD2B, SHB, SHC1, SHC3, SHC4, SHROOM4, SIGLEC8, SIPA1L3, SIRPA, SIRPG, SIX5, SLC22A17, SLC2A10, SLC2A4RG, SLC45A3, SLIT1, SLK, SLPI, SMOC1, SMTN, SNTA1, SOCS1, SORBS1, SORBS2, SORBS3, SPECC1, SPECC1L, SPN, SPRY4, SRGAP1, SRGAP2, SRGAP3, SRPX, SSH1, SSH3, STAT3, STAT4, STAT5A, STAT5B, STK35, SYNPO, SYNPO2, TAGLN, TCAP, TCFL5, TESK2, TEX261, TF, TFF3, TGFA, TGFB3, TGFBR2, THBS1, THEM4, THSD7A, THY1, TINAGL1, TIRAP, TJP3, TLL2, TLN1, TLN2, TLR6, TM7SF3, TMCC1, TMEM38A, TMEM86A, TMPO, TNC, TNFRSF4, TNFSF10, TNK2, TNN, TNNT2, TNNT3, TNS1, TNXB, TOLLIP, TOR1AIP1, TPCN1, TPM1, TPM3, TRAM1L1, TREML1, TRIM3, TRIM7, TRIM72, TTC3, TTR, TUB, TYK2, UACA, UNC5A, UNC5B, UPK2, VCAM1, VCAN, VEGFA, VEGFB, VEGFC, VIL1, VRK2, VWF, WASF3, WDR1, WDR90, WIPF1, WIPF2, XYLT1, YWHAB, YWHAE, YWHAQ, YWHAZ, ZAP70, ZBTB38, ZBTB46, ZDHHC14, ZFYVE21, ZFYVE28, ZNF135, ZNF23, ZNF25, ZNF559, ZNF585A, ZNF587, ZNF608, ZNF79

Column: Table_1.xlsx-PD-Unnamed_20
Caption: gene cluster containing the gene or process of interest can be extracted from the **Supplementary Data**  Click here for additional data file
Genes (32): LAPTM4B, LYSMD4, SASH1, SLC13A3, SLC16A14, SLC1A1, SLC1A6, SLC1A7, SLC20A1, SLC20A2, SLC29A3, SLC38A2, SLC38A3, SLC38A5, SLC38A7, SLC3A2, SLC43A2, SLC43A3, SLC5A12, SLC6A12, SLC6A15, SLC6A20, SLC6A6, SLC7A1, SLC7A10, SLC7A2, SLC7A4, SLC7A5, SLC7A6, SLC7A8, ZNF334, ZNF493

Column: Table_1.xlsx-PD-Unnamed_21
Caption: gene cluster containing the gene or process of interest can be extracted from the **Supplementary Data**  Click here for additional data file
Genes (311): ABCA6, ADARB2, ALKBH2, ALKBH3, ALKBH5, ALKBH6, ALKBH7, ANKRD17, API5, APOL2, ASCC1, ASTE1, ATXN7L2, AVPI1, BCLAF1, C8orf33, C9orf72, CASC3, CDC40, CDK2AP2, CEP57, CIRBP, CLK1, CLK2, CNKSR3, CNOT1, CNOT4, CNOT7, COBLL1, CPEB3, CRHBP, CSDC2, CSDE1, CSE1L, CWF19L1, DAZAP2, DDX17, DDX42, DDX6, DEDD, DEDD2, DGCR8, DHX34, DICER1, DIP2B, DIS3L2, DMRT2, DNAJC5G, ECM2, EDC3, EFS, EIF4A2, EIF4B, EIF4E, EIF4E2, EIF4E3, EIF4ENIF1, EIF4G3, EIF4H, ELAVL2, ERN1, EWSR1, EXOSC6, EXOSC7, FAM107B, FAM120A, FCRLA, FIP1L1, FMR1, FRG1, FTO, FUBP3, FXR1, G3BP2, GEMIN6, GIGYF1, GIGYF2, GPBP1L1, GPKOW, GTPBP1, HDLBP, HNRNPA0, HNRNPA1, HNRNPA3, HNRNPC, HNRNPD, HNRNPH1, HNRNPH3, HNRNPL, HNRNPM, HNRNPU, HNRNPUL1, HTATSF1, IGF2BP1, IGF2BP2, IK, IL17RB, ILF3, INHBC, IPO13, IPO5, IPO7, IPO9, ISY1, IVNS1ABP, JMJD4, KHDRBS1, KHDRBS2, KHSRP, KIAA0040, KIAA1143, KLHL4, KLHL6, KPNB1, LARP1, LARP4, LBX2, LENG8, LIMCH1, LRRC27, LSM12, LSM3, LSM4, LSM8, LUC7L3, LY6G5B, MAST2, METTL3, METTL4, MIDN, MKNK1, MKNK2, MMRN1, MSI2, MYEF2, NCBP2, NEK7, NEK9, NFX1, NKAP, NONO, NOVA1, NPM2, NRBP2, NT5DC3, NUDT21, NUP133, NUP155, NUP210, NUP210L, NUP54, NUP93, NUP98, PABPC1L, PABPN1, PAIP2B, PAN2, PAPOLA, PARN, PCBP1, PCBP2, PDCD4, PDCD7, PKNOX2, PLEKHF1, PLRG1, PNN, POM121, POP1, POP4, POP7, PPIE, PPIG, PPIH, PPIL2, PPWD1, PRKRA, PRKRIP1, PRPF4, PRPF8, PRSS35, PRSS53, PTBP1, PUF60, PUM1, PUM2, R3HDM2, RANBP1, RANBP3, RANBP6, RBM14, RBM17, RBM23, RBM24, RBM25, RBM3, RBM45, RBM5, RBM6, RBM8A, RBMS2, RBMX, RBMX2, RCC1, REEP4, RGPD2, RNMT, RNPC3, RNPS1, RPS6KL1, SAFB, SAFB2, SBNO2, SENP2, SERF2, SERINC2, SF1, SF3A1, SF3A3, SF3B2, SF3B5, SFPQ, SLAIN1, SLC25A26, SLC26A8, SLC4A1AP, SLU7, SMG1, SMG6, SNN, SNRPA, SNRPB2, SNRPC, SNRPE, SNRPN, SON, SP100, SPAG6, SPATA31H1, SPDYE2, SRPK2, SRPK3, SRRM1, SRRM2, SRRM3, SRRT, SSB, STAU2, STRBP, TAF15, TCERG1, THOC2, THOC7, THRAP3, TIAL1, TIGD1, TMEM139, TMEM33, TMEM81, TMUB2, TNPO2, TOB2, TOE1, TOP6BL, TPR, TRA2A, TSC22D4, TSEN54, TSLIG3A, TTC14, TXNDC11, U2AF1L4, U2AF2, UCN2, UPF3A, UPF3B, WBP4, WDR25, WDR49, XAB2, XPO1, XPO4, XPO6, YBX1, YLPM1, YPEL1, YPEL4, YTHDC1, ZAR1, ZBBX, ZC3H11A, ZC3H13, ZC3H14, ZCCHC17, ZCCHC7, ZFP36L1, ZMAT2, ZNF2, ZNF207, ZNF326, ZNF337, ZNF346, ZNF473, ZNF518A, ZNF544, ZNF600, ZNF692, ZNF711, ZNF830, ZRSR2, ZXDC

Column: Table_1.xlsx-PD-Unnamed_22
Caption: gene cluster containing the gene or process of interest can be extracted from the **Supplementary Data**  Click here for additional data file
Genes (621): AACS, AASDH, AASDHPPT, AASS, ABCA1, ABCA8, ABCB10, ABCB6, ABCB9, ABCC2, ABCD3, ABCG1, ABCG2, ABCG4, ABHD1, ABHD11, ABHD12, ABHD14B, ABHD2, ABHD6, ACACA, ACAD10, ACAD11, ACAD8, ACAD9, ACADSB, ACADVL, ACAT2, ACCS, ACO2, ACOT11, ACOX3, ACP2, ACSBG1, ACSF3, ACSL1, ACSL6, ACSM2A, ACSS1, ACSS2, ACY1, ADHFE1, ADIPOR2, ADPGK, AFG3L2, AFMID, AGMAT, AGPAT3, AGPAT4, AHCYL1, AIFM2, AKR1B1, ALAD, ALAS2, ALDH1A1, ALDH1A3, ALDH1B1, ALDH3B1, ALDH4A1, ALDH5A1, ALDH8A1, ALDOA, AMT, AMY2B, ANKRD54, AOC2, APEH, APOBEC3D, APOC1, ARSD, ARSG, ARSI, ASL, ASNS, ASPA, ATAD3B, ATOX1, ATP13A2, ATP8B1, ATPAF2, BCAT2, BCKDHA, BCKDK, BLVRA, BNIPL, BPGM, BTBD9, C19orf18, C1orf116, C5, C6orf141, C8orf34, C9orf50, CA1, CA5A, CA5B, CAD, CARNS1, CBR4, CCDC25, CDC42BPG, CDS2, CEL, CES2, CES3, CH25H, CHAC1, CHCHD2, CHCHD5, CHCHD6, CHCHD7, CHDH, CHKA, CIAO1, CIAPIN1, CKB, CLDND2, CNDP1, CNDP2, CNPY2, COQ4, COQ7, COX11, COX15, COX19, COX5B, COX6A1, COX6B2, COX6C, COX7A2L, COX7C, COX8A, COXFA4, COXFA4L2, CPB1, CPN2, CPNE2, CPS1, CPT1B, CPT2, CRMP1, CRYL1, CRYZL1, CTH, CYB5R3, CYC1, CYP11B1, CYP17A1, CYP1A2, CYP24A1, CYP27A1, CYP2B6, CYP2C8, CYP2D6, CYP2E1, CYP2F1, CYP2S1, CYP3A43, CYP4A11, CYP4F11, CYP4F12, CYP4V2, CYP4X1, CYP51A1, DAO, DBT, DCAKD, DDC, DDHD1, DDHD2, DGKA, DGKI, DGKQ, DGKZ, DHCR24, DHCR7, DHDDS, DHFR, DHODH, DHRS1, DHRS13, DHTKD1, DLD, DNAJC11, DNPEP, DPP7, DPP9, DPYS, DPYSL2, DPYSL4, DTD1, DYM, ECHDC2, EEIG1, ELOVL1, ELOVL5, ENO2, ENO3, ENOSF1, ENPP6, EPHX2, ETFA, ETFB, ETHE1, FABP3, FABP5, FADS1, FADS2, FAH, FAHD2A, FAM120AOS, FAM13C, FAM177A1, FAM178B, FAM3C, FASTK, FDFT1, FDPS, FECH, FH, FIS1, FLAD1, FMO4, FNTA, FNTB, FOLR2, FPGS, FRMD8, FTMT, G6PC3, GAD1, GALK2, GALT, GART, GCDH, GCLC, GDA, GDPD5, GFER, GFPT1, GGT1, GGT5, GGT6, GGT7, GGTLC2, GK, GLIPR1L2, GLT1D1, GLUD2, GOT1, GPD1, GPD1L, GPR137C, GPT, GPT2, GPX4, GPX7, GRHPR, GRINA, GSS, GSTA2, GSTA4, GSTM3, GSTM4, GSTM5, GSTZ1, H6PD, HACL1, HADHA, HBD, HBE1, HBG1, HCCS, HFE, HK1, HK3, HKDC1, HLCS, HMGA1, HMGCS1, HMOX2, HSD11B1L, HSD17B1, HSD17B12, HSD17B3, HSD17B8, HSD3B7, HSDL2, HTATIP2, HYI, IDH2, IDH3B, IDH3G, IDI1, IGFBPL1, IMMP1L, IMMT, INSIG1, ISCA1, ISOC2, ITIH5, IVD, KLK15, KMO, LDHA, LDHB, LDHD, LIAS, LINGO4, LINS1, LIPE, LIX1, LPCAT1, LPCAT4, LPGAT1, LRAT, LRPPRC, LRRC14, LRRC18, LRRC37A2, LRRC49, LRTOMT, LSS, LYRM1, LYRM4, LYRM7, MAFF, MAFG, MAT2A, MBOAT2, MCAT, MCEE, MDH1, MDH2, ME2, ME3, MECR, MFN1, MGST3, MLXIPL, MMAB, MMP28, MPPED2, MROH1, MSTO1, MT-CYB, MT-ND3, MT-ND6, MTAP, MTCH2, MTHFD1L, MTMR11, MTR, MTX2, MTX3, MVK, MYLIP, NADK, NADSYN1, NAGS, NANS, NAXD, NDOR1, NDUFA1, NDUFA10, NDUFA13, NDUFA2, NDUFA5, NDUFA6, NDUFA9, NDUFAB1, NDUFAF2, NDUFB11, NDUFB2, NDUFB3, NDUFB7, NDUFB8, NDUFB9, NDUFS1, NDUFS4, NDUFS7, NDUFV1, NFYB, NFYC, NMNAT2, NOSIP, NPC1, NPC1L1, NPEPL1, NR1H3, NUDT14, NUDT22, NUDT4, NUDT7, NXPH4, OAT, OGDH, OGFOD1, OMA1, OPA1, OPA3, OPLAH, OXCT2, OXNAD1, P4HTM, PAH, PAMR1, PAPSS2, PARK7, PCCB, PCK1, PCMT1, PCMTD1, PCYT1A, PDK1, PDXK, PECR, PEMT, PET117, PEX10, PEX11B, PEX11G, PEX3, PEX5, PEX5L, PEX7, PFKFB2, PFKFB3, PGAM1, PGD, PGK1, PGM2L1, PGM3, PGM5, PHB2, PHYH, PINK1, PIR, PITPNB, PLA1A, PLA2G2D, PLA2G3, PLA2G4C, PLB1, PLBD2, PLD1, PLD4, PLD5, PLEKHA7, PLPPR2, PLPPR4, PMM1, PNP, PNPLA2, PNPLA6, PNPLA7, PNPO, POLRMT, PPCDC, PPCS, PPIF, PPOX, PRDX2, PRDX3, PRDX5, PRELID1, PRELID2, PREPL, PRODH, PRPS1, PRPS2, PRSS21, PTCD2, PTDSS1, PTGR3, PTPMT1, PYCR2, PYGB, QTMAN, RBBP9, RBP1, RCE1, RCN3, RDH12, RDH16, RDH5, RFTN1, RHBDD2, RHBDL2, RSAD1, RTN4IP1, S100A12, S100A7, SACK1A, SARDH, SC5D, SCARB1, SCCPDH, SCD, SCLY, SCO2, SDHA, SDHC, SDS, SDSL, SEC14L2, SEC14L3, SFXN2, SHMT1, SHMT2, SIRT3, SLC11A1, SLC11A2, SLC16A11, SLC22A7, SLC25A10, SLC25A13, SLC25A27, SLC25A28, SLC25A29, SLC25A3, SLC25A32, SLC25A37, SLC25A45, SLC25A5, SLC27A1, SLC29A2, SLC2A13, SLC44A1, SLC46A1, SLC48A1, SLC51A, SLC5A11, SLC5A6, SLC7A14, SLCO1A2, SLCO2B1, SLCO4A1, SMS, SNCA, SORD, SP140, SPATS2, SPG7, SRD5A1, SRD5A3, SREBF1, SREBF2, STARD5, STS, SUCLA2, SUMF2, SYTL3, TALDO1, TCEAL3, TCN2, TFR2, THAP3, TIMM17B, TIMM22, TIMM23, TIMM8A, TK2, TKT, TM7SF2, TMBIM1, TMC6, TMC8, TMEFF2, TMEM116, TMEM126B, TMEM14B, TMEM209, TMEM61, TMEM86B, TMEM92, TMEM97, TMPRSS6, TMT1A, TMUB1, TOMM20, TOMM34, TOMM40, TOMM7, TPI1, TRIM69, TSHZ1, TSPAN9, TST, TTC19, TTF2, UCP2, UCP3, UPP1, UQCR10, UQCRB, UQCRC1, UQCRC2, UQCRFS1, UQCRH, UROD, UROS, VCX2, VDAC1, VLDLR, VNN2, WFDC10B, XPNPEP2, XTBD1, XYLB, ZBTB20, ZFTRAF1, ZMAT1, ZNF12, ZNF224, ZNF236, ZNF283, ZNF343, ZNF407, ZNF514, ZZEF1

Column: Table_1.xlsx-PD-Unnamed_24
Caption: gene cluster containing the gene or process of interest can be extracted from the **Supplementary Data**  Click here for additional data file
Genes (38): A2M, ANP32A, ANXA6, CACYBP, CALR, CLU, CUTA, DNAJA2, DNAJB2, DNAJC6, EIF2AK2, ERAP1, ERP29, ERP44, F3, HMGB2, HSP90AA1, HSP90AB1, HSP90B1, HSPA12A, HSPA1B, HSPA5, HSPA8, HSPA9, HSPB1, HSPD1, HSPH1, NDRG2, PDIA3, PON2, RCN1, SNCG, ST13, STIP1, TMED10, TPD52, UGGT1, VPS13C

Column: Table_1.xlsx-PD-Unnamed_25
Caption: gene cluster containing the gene or process of interest can be extracted from the **Supplementary Data**  Click here for additional data file
Genes (118): ACTB, ACTG1, ACTN1, ACTN2, ACTN4, ANK1, ANXA5, ANXA7, AP2A1, AP2A2, ARF5, ARHGAP1, ARHGDIA, ARHGDIB, ARPC5, ATP2B1, BANF1, BGN, BIN1, BLVRA, BLVRB, CACNA2D1, CALD1, CAP1, CAPZA2, CAST, CDC42EP4, CFL2, CLASP2, CLTC, COL4A2, COL6A3, CORO2B, CRMP1, CTNNA1, CTNNA2, CTNND1, DBN1, DMD, DMTN, DPYSL2, DPYSL3, DST, DYNLL1, EFHD2, EHD1, EHD3, EZR, FBXL16, GDI1, GDI2, GMFB, GNAO1, GSN, HDHD2, HERC1, IGSF8, INF2, KIF21A, KIF5B, KLC1, KRT14, KTN1, LGALS1, LIMS1, MACF1, MAPK1, MAPK3, MAPRE3, MCAM, MTPN, NAGK, NECAP1, NID2, NIPSNAP1, NIPSNAP3A, OMP, PADI2, PAFAH1B1, PFN1, PFN2, PODXL, PPIA, PPP1CB, PPP1R7, PPP2CB, PPP3CA, PPP3CB, PSIP1, PTPN11, RAB11A, RAB2A, RAB35, RAB5B, RAB7A, RABEP1, RABL6, RALA, RHOC, SCGN, SCRN1, SH3BGRL3, SLC44A1, SPTBN1, SRI, STAT1, TLN1, TLN2, TMOD1, TPM1, TUBA4A, TUBB2A, TUBB4A, UTRN, VIM, YWHAE, YWHAQ, YWHAZ

Column: Table_1.xlsx-PD-Unnamed_26
Caption: gene cluster containing the gene or process of interest can be extracted from the **Supplementary Data**  Click here for additional data file
Genes (48): ACADM, ACADVL, ACOT13, ACSL6, BBOX1, C1QBP, COX4I1, COX5A, COXFA4, CPT2, CRAT, CYB5R1, CYCS, DECR1, DNM1L, ECI1, ETFA, HADH, HADHA, IMMT, ISOC2, LETM1, LONP1, LYRM4, MT-CO1, MT-CO2, NDUFA12, NDUFAB1, NDUFB10, NDUFS4, NDUFS5, NDUFV1, NEK7, NQO2, OPA1, PGRMC1, PHB1, SDHA, SDHB, SFXN1, SLC25A20, SLC25A3, SLC6A17, STOML2, TIMM50, UQCRC1, UQCRC2, UQCRFS1

Column: Table_1.xlsx-PD-Unnamed_27
Caption: gene cluster containing the gene or process of interest can be extracted from the **Supplementary Data**  Click here for additional data file
Genes (8): ASAH1, ATP6V0A1, ATP6V1A, ATP6V1B2, ATP6V1C1, ATP6V1D, ATP6V1H, PPA1
